Paper: PMC13360103
Source: Rummagene, which extracts columns of genes from supplementary tables. Genes are given as human symbols even where the study used another organism, and not in the table's order.

Column: ADVS-9999-e76579-s001.docx-1-Gene_Symbol; ADVS-13-e76579-s002.docx-1-Gene_Symbol
Genes (5): HIF1A, RFXAP, PSRC1, ACTB, GLRX3
